Paper: PMC3821589
Gene lists read by software from the paper's tables and supplementary files (Rummagene). Names were converted to human gene symbols, whatever the organism studied; row order is not kept.

Column: ijms-14-19831.nxml--Antibody
Caption: difference in the group of heroin-related deaths and the control group as summarized in **Table 1**  Semi-quantitative evaluation and statistical analysis of the immunohistochemical findings and gradation of the immunohistochemical reaction in the brain samplesIL-1βIL-15CD15MAC387 (CD68)IL-8IL-10TNF-αIL-6COX-2HSP-70ORP-150
Genes (6): FUT4, HYOU1, IL10, IL15, IL6, PTGS2
